Paper: PMC5848448
Source: Rummagene, which extracts columns of genes from supplementary tables. Genes are given as human symbols even where the study used another organism, and not in the table's order.

Column: 13071_2018_2697_MOESM5_ESM.xlsx-Sheet1-Target_ID
Caption: we detected 143 and 186 mRNAs with a higher fold change (fold change ≥ **5**)  A list of significantly differentially expressed mRNAs between the T. gondii infected and uninfected groups. (XLSX 17 kb)
Genes (165): A4GALT, ACBD4, ACKR1, ACOXL, ADH1C, ADRA2B, ANGPTL3, ANO3, APBB2, APOE, AQP2, ASTN1, ATP8A2, ATXN7L3, B3GNT4, BCHE, BEST4, BPI, BPIFB2, C10orf62, C8orf48, CA10, CA2, CACNA1I, CACTIN, CCDC170, CCDC33, CCRL2, CD8B, CELF3, CLXN, CNST, COL19A1, CRAT, CRB3, CRBN, DCANP1, DEFB108B, DEFB114, DLG2, DLK1, DUOXA2, ENTPD1, EPHA10, FAM47C, FBN3, FCGR2B, FEZF1, FGA, FGF19, FIBIN, FOXB1, FOXC1, FREM1, FXN, GABRQ, GALNTL6, GOLGA6A, GPA33, GPR132, GPR26, GRIK4, GYPA, H2BC1, HEPACAM, HEPN1, HMG20B, HOXC6, IRGC, ITLN2, KCTD8, KRTAP10-3, KRTAP4-6, KRTAP5-8, LCE1C, LCK, LILRA2, LIN9, LRRC18, LRRC61, LRRD1, LSMEM1, LYZL2, M1AP, MAEL, MAG, MAL, MAMSTR, MED27, MEF2B, MEIOB, METTL22, MEX3D, MOV10L1, MRPS27, MTUS2, MYH13, MYO3A, MYO6, NEURL1, NPAS4, NUB1, NUTM1, NUTM2D, OLIG3, OPN5, OPRM1, OR13A1, OR4S1, OR52E4, OR6C4, OR7G2, OR8H3, OTUD3, PATJ, PDE1C, PDE9A, PFKL, PIP, POLR2H, PRDM9, PRKCB, PROP1, PRRT1, PRSS33, S100A1, SACK1E, SACK1H, SAMD7, SCGN, SELE, SFTPA2, SFTPB, SH3TC1, SLA, SLC22A10, SLC22A13, SLC3A1, SLC4A10, SLC5A7, SPANXN3, SPATA2L, SRSF10, SSH2, SUN5, TBXA2R, TCL1A, TEX47, TIMD4, TMEM132C, TMEM74B, TMEM87A, TRIM54, UBASH3A, UGT2A2, UNCX, UROS, WFDC8, XKR9, ZBP1, ZNF532, ZNF704, ZNF705G, ZNF770, ZP4

Column: 13071_2018_2697_MOESM4_ESM.xlsx-Sheet1-TargetID
Caption: profiles of mRNAs in HFF cells after T. gondii infection. There were 1808 and 192**4**  A list of significantly differentially expressed mRNAs between the T. gondii infected and uninfected groups. (XLSX 15 kb)
Genes (128): A4GALT, ACKR1, ADGRV1, AK7, AMER3, ARL3, ASTN1, BEST4, BPI, BPIFB2, C10orf62, C2CD4A, CA2, CACTIN, CARD9, CCDC170, CCDC33, CCRL2, CFAP90, CHRNA2, CLCA1, COL19A1, CRAT, CRBN, DCANP1, DEFB114, DGKG, DLG2, EPHA10, EPHA7, EPS8L1, FBN3, FGA, FOXB1, FPR3, FREM1, FUT5, FXN, GABRQ, GOLGA6A, GPA33, GPR132, GPR26, GRXCR2, GSG1L, HCAR3, HEPN1, HTR3B, IGF1, IKZF1, KLF11, KLHDC7B, KLRG1, KRTAP4-6, LCE1C, LIN9, LRRC3B, LRRD1, LYZL2, MAEL, MED27, MEF2B, MIEF1, MYO3A, MYO6, NEURL1, NLRP10, NPAS4, NRXN1, NUB1, NUTM2D, OLIG3, OPRM1, OR6B2, OR8H3, PATE1, PDE1C, PECAM1, PFKL, PHF12, PIP, PM20D1, PNLIPRP3, POLR2H, PORCN, PRKCB, PROP1, PRSS16, PRSS33, PTX4, PYHIN1, REG4, S100A12, SACK1H, SAMD7, SCGN, SERPINB13, SFTPA2, SH3BP5L, SLA, SLC22A10, SLC22A13, SLC4A10, SLC9A4, SPATA2L, SRSF10, SSH2, ST6GALNAC3, SUN5, TAFA4, TBXA2R, TCL1A, TEX44, TFDP2, TMPRSS7, TNFRSF11A, TSPAN32, UGT2A2, UNCX, UROS, VANGL2, XIRP1, ZDBF2, ZNF532, ZNF613, ZNF770, ZP4, ZSCAN4

Column: 13071_2018_2697_MOESM1_ESM.xlsx-Sheet1-Unnamed_2
Caption: repeated in three independent experiments. The primers for the lncRNAs and mRNAs (Additional file **1**)  A list of primer sequences used for the real-time qPCR detection. (XLSX 11 kb)
Genes (12): CELF3, FOXB1, GAPDH, GOLGA6A, GPR132, LYZL2, MED27, MEX3D, PRSS33, SLC4A10, TCL1A, UNC93B1
